Paper: PMC13538685
Source: Rummagene, which extracts columns of genes from supplementary tables. Genes are given as human symbols even where the study used another organism, and not in the table's order.

Column: v1.xml-Table_1-Gene_name
Genes (7): POU5F1, MMP2, MMP9, SOX2, AKT1, GAPDH, PTEN
